Gene lists read by software from the paper's tables and supplementary files (Rummagene). Names were converted to human gene symbols, whatever the organism studied; row order is not kept.

Genes (82): AKAP9, ANKRD26, ASCC3, CCDC18, CCDC88A, CCDC88C, CDC42BPB, CDK5RAP2, CENPE, CEP128, CEP135, CEP162, CEP170, CEP250, CEP290, CIT, CKAP5, CLASP1, CNTRL, CROCC, DHX30, DHX9, DLG5, DNAJC13, DOCK7, DSP, DYNC1H1, EIF4G3, EPPK1, ERC1, FYCO1, GCN1, GOLGA3, GOLGB1, HECTD4, HELZ, HERC2, KIF7, KTN1, LAMA3, MACF1, MDN1, MKI67, MOV10, MPRIP, MTCL1, MTCL2, MTOR, MYCBP2, MYH10, MYH14, MYH9, MYO18A, NF1, NUMA1, PCM1, PCNT, PLEC, PRKDC, PRPF8, PRRC2A, PRRC2B, PRRC2C, RB1CC1, RNF213, SACS, SMC1A, SMC3, SNRNP200, SPTAN1, SPTBN1, SRRM2, SYNE1, SYNE2, TPR, TRIO, TRIP11, UACA, UPF1, USP9X, VWA8, YTHDC2
Column: mmc2.docx-0-Gene_Symbol
Caption: The methods are further detailed in the **Supplemental Methods**  Supplemental Materials

Genes (83): ADAR, AGO2, ATAD3A, ATAD3B, ATXN2L, BCLAF1, CAD, CDC42BPA, CEP131, CHD4, CKAP4, CLASP2, CNOT1, DDX17, DDX21, DDX3X, DDX5, DHX36, DHX57, DIDO1, DST, EIF3A, EIF4G1, EPRS1, ERC2, FAM120A, FASN, FRYL, FXR1, GOLGA2, HELZ2, HNRNPM, HSPA1A, HSPA5, HSPA8, ILF3, IRS4, KIF14, KIF15, KIF1C, KIF20B, KRT1, LAMB2, LARP1, LRPPRC, LUZP1, MATR3, MYBBP1A, MYO1B, MYO1D, NONO, PABPC1, PABPC4, PARP1, PHLDB2, PPFIA1, PTPN13, RAD50, RAI14, RANBP2, RBBP6, RBM6, RRBP1, SEC16A, SF3B1, SFPQ, SIPA1L1, SMC2, SMC4, SMG6, SPTBN2, SUGP2, TDRD3, TJP1, TOP2A, TOP2B, TOP3B, UPF2, UTRN, VIM, XRN1, YLPM1, ZC3HAV1
Column: mmc2.docx-1-ZNF318
Caption: The methods are further detailed in the **Supplemental Methods**  Supplemental Materials

Genes (83): ABCF1, ACIN1, AGO1, AGO3, ANKHD1, ARHGEF2, BLM, CCPG1, CHD1, COLGALT1, CPSF1, DDX1, DDX41, DDX50, DHX15, DOCK6, EDC4, EFTUD2, EIF3C, EIF5B, FMR1, FNBP1L, FXR2, GEMIN5, GRIPAP1, GTPBP4, HNRNPA1, HNRNPR, HSP90AA1, HSP90AB1, HSPD1, IBTK, IFT172, IGF2BP1, IGF2BP2, IGF2BP3, KRT2, KRT8, LAMA1, LIG3, MAP4, MARK1, MARK2, MARK3, MIOS, MYO5C, NEURL4, NKRF, PARD3, PDE4DIP, PHKA2, PHKB, PHLDB1, PLEKHA5, POLRMT, PRPF6, PUM1, PUM2, RBM14, RC3H1, RC3H2, SBF1, SDCCAG8, SF3B2, SF3B3, SPAG5, STAU1, STRBP, SUPT16H, SYNCRIP, TAOK1, THRAP3, TNRC6A, TNRC6B, TRIOBP, TUBGCP2, U2SURP, UBR5, UBTF, WDR33, WDR59, XRCC6, ZFR
Column: mmc2.docx-2-RPGRIP1L
Caption: The methods are further detailed in the **Supplemental Methods**  Supplemental Materials

Genes (83): ACACA, ACAD11, AKAP17A, ANKRD17, AP2A1, APC, ATP2A2, ATR, ATXN2, CCT8, CLTC, CSDE1, DDX54, DHX37, DROSHA, DZIP3, EEF2, EIF4A3, FAM120C, GEMIN4, GPATCH8, GPHN, GTF3C1, HAUS6, HMMR, HNRNPA2B1, HNRNPA3, HNRNPK, HNRNPUL1, HSPA9, IARS1, IMMT, INTS1, IQSEC1, KIF5B, KRT10, KRT5, KRT6A, LAMC1, LARP1B, LARP4, MED1, MPHOSPH9, MYO1C, NOP56, OSBPL3, OTUD4, PKP2, PKP4, PRC1, PSPC1, RBM10, RBM15, RBM27, RBMX, RFC1, RICTOR, RIOK1, RPN1, RRP12, SACK1B, SCAPER, SIPA1L2, SLC25A12, SON, SSB, STAU2, SUN2, TAOK2, TCOF1, TJP2, TMPO, TNKS, TRIM25, TRRAP, TUBGCP3, USP34, USP9Y, XRCC5, XRN2, ZC3H11A, ZC3H4, ZNF638
Column: mmc2.docx-3-SRBD1
Caption: The methods are further detailed in the **Supplemental Methods**  Supplemental Materials

Genes (83): AMOT, AP2B1, ASPM, CASC3, CDC5L, CEP55, COPA, CTNND1, CYFIP1, DARS1, DDB1, DDX20, DDX23, DGCR8, DHX8, EIF3B, ELAVL2, EXD2, G3BP1, G3BP2, GIGYF2, HERC5, HNRNPLL, HNRNPU, HOOK2, HSP90B1, HSPA6, HYOU1, IFT74, IQGAP3, KIDINS220, KIF23, KRT6B, LARP4B, LIMA1, LSG1, MAP1B, MCM5, MYO9A, MYO9B, NUFIP2, NUP93, PCF11, PFKL, PFKM, PFKP, PHKA1, PI4KA, PNN, POLE, POLR3A, PRKAR2A, PRP4K, QARS1, RARS1, RBMXL1, RPS3A, RTCB, RUVBL2, SART3, SECISBP2, SERBP1, SETX, SF3A1, SLC25A13, SMARCA5, SRRM1, TBK1, TF, TFIP11, TNIP1, TOP1, TPX2, TRIM21, TRIP12, TSR1, TUBB, TUBB2B, TUBB4B, USP10, WDR11, WDR24, ZCCHC3
Column: mmc2.docx-4-KIFC1
Caption: The methods are further detailed in the **Supplemental Methods**  Supplemental Materials

Genes (83): ACAD9, ACTB, AFDN, AP2A2, AP3D1, ASPH, ATM, CAMSAP2, CCDC57, CCP110, CEP112, CEP85L, CHD3, CYFIP2, DDX46, DKC1, EIF4A1, EIF4ENIF1, ELAVL1, ELOA, FLNA, FUBP3, GNL2, GNL3L, HAUS3, HAUS4, HDLBP, HNRNPF, HNRNPUL2, HSPA2, IMPDH2, IQCB1, KHSRP, KRT14, KRT9, LARS1, LGALS3BP, MEIOC, MIB1, MRE11, MTDH, NBEAL2, NCKAP1, NFX1, NIPBL, NSUN2, NUP214, NUSAP1, PDCD11, PKM, POLDIP3, POLR2B, PPFIBP1, PRMT5, PTPN14, RADX, RBM15B, RBM25, RIOX1, RPL4, RPS4X, SACK1H, SMG7, SNW1, SPEN, SRSF1, SYMPK, SZT2, TBC1D4, THOC1, THOC2, TP53, TRIM26, TUBA1C, TUBB2A, ULK1, UNK, WDR36, WDR6, ZC3H14, ZC3H7B, ZNF598, ZSWIM8
Column: mmc2.docx-5-MAP7D3
Caption: The methods are further detailed in the **Supplemental Methods**  Supplemental Materials

Genes (83): ABCF2, AFF4, AFG3L2, AGO4, AKAP1, ATP1A1, CAMSAP1, CENPF, CEP170B, CMTR1, CPSF2, CPSF3, CSPP1, DDX18, EIF3D, EXOC4, EXOC7, FAM184A, FBF1, GANAB, HAUS5, HELLS, HNRNPH1, HSD17B4, KIF20A, KLC2, KRT16, LMNB2, LTV1, MAP4K4, MON2, MSH2, MYH11, MYO1E, N4BP2, NEMF, NOP14, NUP153, NUP205, PAN2, PAN3, PHKG2, PIBF1, PLOD3, PPP1R12A, PPP1R12C, PRPF4, PRPF40A, RARS2, RBM17, RCC2, RGPD3, RPA1, RPL5, RPL7, RPS3, RTEL1, SART1, SDAD1, SECISBP2L, SIPA1L3, SMG1, SND1, SRPK2, SRRT, SRSF9, SSRP1, TICRR, TOPBP1, TRIM27, TRMT2A, TTC28, TUBB4A, TUBG1, TUBGCP6, TXLNG, USP7, UTP18, VARS1, WBP11, YBX3, YME1L1, YTHDF2
Column: mmc2.docx-6-NOP58
Caption: The methods are further detailed in the **Supplemental Methods**  Supplemental Materials

Genes (82): ACTC1, AFG2A, AGRN, ATP5F1A, ATP5F1B, BYSL, CAMSAP3, CAPRIN1, CCDC9, CCT3, CEP350, CMAS, CSNK1A1, DDX6, DHX29, DICER1, DYNC2I1, EDC3, EIF3E, EIF3L, ELP3, EXOSC10, FAM111B, FAM91A1, FBL, GNL3, HADHA, HLTF, HNRNPL, ILF2, KIAA1217, KIF16B, KIF2A, KNTC1, LAMA4, LYAR, MARF1, MAST2, MRPS22, MTHFD1, NCBP1, NCBP3, NPHP4, NYNRIN, PATL1, PEG10, PGAM5, PHF3, PLOD1, PNPLA6, POLR2A, PPP2R1A, PRPF3, PTBP1, RBM28, RNF40, RPS18, RPS6, RTRAF, SAMD4B, SEH1L, SFSWAP, SKIC3, SLC25A3, SMC5, SPATS2, SRPK1, SVIL, TBKBP1, TBL2, TCP1, TRIP4, TTC13, TUBB6, TUFM, UBAP2L, UBR4, UGGT1, UPF3B, VIRMA, YBX1, YTHDF1
Column: mmc2.docx-7-CSNK1E
Caption: The methods are further detailed in the **Supplemental Methods**  Supplemental Materials

Genes (83): ABCD3, AIFM1, ARCN1, ARHGEF40, BUD13, CALU, CCDC93, CEP164, CEP83, CEP97, CHERP, CLINT1, CPEB4, CRNKL1, CSTF3, CWC25, DCP1A, DDX31, DDX55, DIMT1, ERCC6, EXOC3, GTF3C4, GTPBP1, HNRNPH2, IFT81, KIF1B, KLC1, KNOP1, KRT18, LAMA5, LAMB1, LMNB1, LRCH2, MOGS, MRPS9, MSH3, MTA2, MTREX, NAV1, NCOA5, NHSL3, NIN, NOP2, NT5DC2, OBSL1, OFD1, POLD1, PRKACA, PRKRA, R3HDM1, RPL17, RPL6, RPS11, RPS16, RPS8, RRP1B, RUVBL1, SCLT1, SKIC2, SLC25A5, SLTM, SMCHD1, SPICE1, STK3, STRAP, TASOR, TBL3, TEX10, TFRC, TRIM56, TRMT1L, TSLIG3A, TUBA4A, TXLNA, UFL1, UGGT2, UHRF1, UTP14A, WDR62, WRNIP1, XPO1, ZNF326
Column: mmc2.docx-8-EXOC2
Caption: The methods are further detailed in the **Supplemental Methods**  Supplemental Materials

Genes (82): AGPS, AHCY, ANAPC1, AP1B1, AP2M1, ARHGAP21, BOP1, CCDC137, CCDC22, CCT2, CDC73, CEP152, CSE1L, DCP1B, DDX27, DECR1, ECT2, EIF2AK2, EVI5L, GATAD2A, GLUD1, GPATCH4, GTPBP10, HNRNPD, KPNB1, LONP2, LRCH3, LSM14A, LUC7L2, MAP3K5, MARS1, MCM3, MRPL16, MYO6, NEDD1, NOLC1, NOP53, NUCLEOLIN, NUP133, OGT, OSBPL8, PABPC4L, PHF8, PLEKHA7, POP1, PPP1CA, PPP1R10, PSMD3, RACK1, RASAL2, RBM26, RBM33, RBM39, RECQL4, REXO1, RFC4, RPL18A, RPS13, RPS2, RPTOR, RSBN1L, SARS2, SF1, SH3PXD2A, SLC25A4, SLC25A6, SLFN11, SNRNP70, SPATS2L, SRFBP1, SRGAP1, SRSF10, TARBP1, TARS2, TNKS2, UQCRC2, VCP, WRAP73, XAB2, XRCC1, YTHDF3, YWHAE
Column: mmc2.docx-9-DNMT1
Caption: The methods are further detailed in the **Supplemental Methods**  Supplemental Materials

Genes (82): AGK, AHNAK, ANKZF1, AQR, ARAF, ASCC2, ATG13, BIRC6, BMS1, BRD2, CAPZB, CCT5, CPSF6, CPSF7, CSNK2A1, CSNK2A2, DDX28, DHX16, DYRK1A, EEF1A1, EMD, ENO1, ERLIN2, ESF1, ESPL1, FAT1, FBXO11, FNBP4, GTSE1, HBS1L, HDGFL2, HECA, INTS13, KIF11, KIF4A, LLGL1, LZTS2, MAST4, MCCC2, MED12, MED14, MPDZ, MRPS7, MRTO4, MSI1, MTUS1, MYEF2, MYO5A, NELFE, NXF1, ODF2, PIP5K1A, PPP1CB, PRDX1, PRKACB, PSMD2, PTCD1, RPL13, RPL26, RPL7A, RPS9, SACK1D, SLC25A11, SLC27A4, SNRNP40, SPECC1, TAF2, TANC1, TBC1D31, TCERG1, TFAM, THOC5, TMTC3, TRA2B, TRMT6, VPS54, WDR3, ZC3H7A, ZFC3H1, ZFYVE26, ZNF629, ZNFX1
Column: mmc2.docx-10-MCM7
Caption: The methods are further detailed in the **Supplemental Methods**  Supplemental Materials

Genes (83): ACSL3, ADD3, ADNP, AKAP8L, ATXN10, CC2D1A, CCT4, CDK17, CDKN2AIP, CIP2A, CNTROB, COPB1, CSNK1D, CWC22, DBR1, DCTN1, DHX34, DNAJC7, DRG1, DUSP11, EIF3H, ELP1, EXOC5, FAR1, FIP1L1, FOCAD, FUBP1, GPATCH1, HNRNPDL, HOMER1, HSPH1, IFT70A, KPNA2, LBR, LIG4, MAP7, MAPRE1, MCM8, NAT10, NCLN, NDC1, NOC3L, NOL12, NOP16, NUP188, NVL, P4HB, PA2G4, PGK1, PLK1, PRPF19, PRPF38B, PUF60, RACGAP1, RPL18, RPL23, RPL23A, RPLP0, RPS19, RPS25, RSL1D1, SAMHD1, SLC25A1, SLX9, SMARCA4, SMC6, SMG5, SPOP, SSX2IP, TRA2A, TRIM28, TRMT10C, TUBGCP5, TWNK, TYK2, UBA52, ULK2, UNC45A, VPS51, VPS52, WRN, ZC3H13, ZNF106
Column: mmc2.docx-11-HEXB
Caption: The methods are further detailed in the **Supplemental Methods**  Supplemental Materials

Genes (83): ACLY, AKAP8, AMOTL1, ARPC2, BCR, BICC1, BRIX1, CACTIN, CAND1, CCT6A, CD2BP2, CDK11B, CEP63, CEP89, COPB2, CUL7, DAP3, DDX24, DDX47, DDX56, DEK, DEPDC1B, DNAJA3, DNAJC11, EIF4A2, EXOC1, FRG1, FTSJ3, GRSF1, GRWD1, GTF3C5, HADHB, HAUS1, HDAC2, HEXA, HP1BP3, KANK2, KARS1, MACO1, MAP3K6, MAP7D1, MED23, MIA3, MIDEAS, MRPS26, MTA1, NCAPD3, NDUFA9, NEK4, NIFK, NKTR, NOC4L, NSUN5, NUMB, PAXBP1, PDCD6IP, PDCD7, PDIA3, PDS5A, PIK3C3, PIK3R2, POLR3B, PPP1CC, PSMC3, PWP2, RBM5, RIF1, RPL26L1, RRS1, RSBN1, RTTN, RUFY2, SAFB2, SH3BP4, SLAIN2, SRSF4, TCF25, TMEM131, TPM3, UTP11, WDR35, ZC2HC1A, ZNF768
Column: mmc2.docx-12-CDK12
Caption: The methods are further detailed in the **Supplemental Methods**  Supplemental Materials

Genes (81): AIMP1, AURKA, AURKB, BAG2, BUB3, C1orf35, CCDC47, CCDC59, CCDC86, CDC42BPG, CENPV, CFI, CNOT3, CPD, CRTAP, CTNNB1, CTTN, CUL9, DCAF13, DCP2, EBNA1BP2, ECPAS, EEF1G, EIF2S1, ERCC3, GGH, GLE1, HARS2, HNRNPC, HNRNPH3, HPX, IFT57, IGHMBP2, KIF2C, KSR1, LIN28B, LRRC59, MAN2B1, MEX3A, MEX3D, MRPL14, MSI2, MTPAP, MYL12B, MYL6, MYO19, NCAPG2, NCOR1, NSD2, PHGDH, PPAN, PPCDC, PPHLN1, PRMT1, PSMD1, RABEP2, RBM47, RFC5, RNF20, RPL10A, RPL19, RPL28, RPS10, RPS5, RRP36, SFXN1, SHROOM3, SLU7, SNRPA1, STT3A, STT3B, SUB1, TECR, TENT4A, THOC6, TNRC6C, TUT4, USP54, YTHDC1, YWHAZ, ZCCHC8
Column: mmc2.docx-13-PSMD6
Caption: The methods are further detailed in the **Supplemental Methods**  Supplemental Materials

Genes (83): ACTR3, AGAP3, ARHGEF7, AZI2, BPTF, BRCA2, CCAR2, CCHCR1, CEP85, CLPB, CNTLN, COLEC12, CWF19L2, DCAF7, DDX39B, DENND4A, DNM2, EIF2B4, EIF2S2, EIF3I, EPB41L3, ERBIN, FARSB, FLII, FLOT1, GATAD2B, GPRASP2, GTF3C2, GTPBP6, IFT122, INTS10, INTS11, IQGAP1, ITPR2, KAT7, KIF5C, LENG8, MAD1L1, MAN1B1, MAP3K20, METTL17, MRPL15, MRPL47, NF2, NRDE2, OSBPL6, PABPC1L, PDLIM7, PDS5B, PHAX, PHB2, PIGT, PNPT1, PRDX4, PSMC2, PSMC5, PSRC1, PUS7, RBM12B, RBM19, SAFB, SEC23A, SEC23B, SGPL1, SLC25A10, SLC25A24, SMU1, SNTB2, SPOPL, SRGAP2, TANC2, TARS1, TCAF1, TENM3, TIAL1, TPM4, TPP2, TRIP13, TRMT1, YWHAB, YWHAQ, ZCCHC14, ZKSCAN8
Column: mmc2.docx-14-PSMC6
Caption: The methods are further detailed in the **Supplemental Methods**  Supplemental Materials

Genes (83): ABCE1, ACTR2, ALDOA, ALYREF, ARL6IP4, CCT7, CDK1, CHD8, CKAP2, CKMT1B, CMSS1, DIS3L2, DNAAF5, DNAJA1, DNAJB12, DPM1, EIF3M, EVI5, EXOSC2, FUS, GLYR1, GNS, GTF2F1, HNRNPAB, IDH3B, IK, JPH1, KHDRBS1, KHDRBS3, KNSTRN, KRI1, LACTB, MAGOH, MAPKAP1, MDH2, MED24, MED4, MFN2, MGME1, MRPL11, MRPL9, MRPS18B, NKAP, PFKFB2, PHB1, PINX1, PLEKHA4, PLOD2, PPP2R2A, PRKAR2B, PRPF31, PUSL1, RBM45, RFC2, RFC3, RNPC3, RPF2, RPL10, RPL15, RPL3, RPL30, RPL31, RPL35, RPS14, RPS15A, RPS17, SCAF8, SCARF2, SF3A3, SFXN4, SRSF6, TEDC1, TFB1M, TIMM50, TMA16, TRAFD1, U2AF2, USP31, WDR46, WDR77, ZC3H15, ZNF281, ZNF385A
Column: mmc2.docx-15-LRRC45
Caption: The methods are further detailed in the **Supplemental Methods**  Supplemental Materials

Genes (83): ADSL, AFG2B, AP3B1, ATF6, ATP5F1C, BCAS2, BRD3, BRIP1, BTAF1, CDK9, CHUK, CLK3, CNP, COPG2, CPT1A, CSTF2, CUX1, DEPDC5, DHX33, EIF2B3, EIF3F, EIF4E2, EXT2, EXTL3, FAM120B, FAM193A, FAM193B, FARSA, FLOT2, FOXK1, GCC2, GPAM, GTF2I, GTPBP2, HCFC1, INTS4, IPO5, ITPRID2, KIF1A, LDHA, LMAN1, LNPEP, LUC7L3, MAP3K15, MAST3, MELK, MORF4L2, MRPL24, MTFMT, MTHFD1L, MYL6B, NBN, NDUFA10, NOL6, NSRP1, NUP155, NUP210, OCRL, PEX1, PIK3C2A, PIK3R4, PLRG1, POLDIP2, POLR1B, RAB11FIP1, RBM22, RECQL, REXO4, RIOK2, RRP7A, RUFY1, SAMD4A, SAMM50, SNX9, SUN1, TAF6L, TMCC3, TOP3A, VPS13B, YARS1, ZCCHC17, ZNF100, ZNF16
Column: mmc2.docx-16-GLA
Caption: The methods are further detailed in the **Supplemental Methods**  Supplemental Materials

Genes (81): ACTBL2, ALDH1B1, CAAP1, CDC40, CEP120, CGGBP1, CNOT2, CS, DDX52, DHRS7B, DNAJB6, DNAJC2, DNAJC9, ECH1, ECI2, EWSR1, H1-10, HACD3, HAX1, HNRNPA0, HOXA5, HSD17B12, IPO7, KPNA1, LDHB, MCRIP1, MEX3C, MPG, MRPL3, MRPL4, MRPS23, NFXL1, NKAPD1, NOM1, NOP9, PCBP1, PCBP2, PHF6, PNO1, POMGNT2, PPIB, PPIG, PSIP1, PURA, QKI, R3HDM2, RALY, RBM4, RCN1, RO60, RPL27, RPL27A, RPL29, RPL36A, RPL7L1, RPL8, RPN2, RPS12, RPS20, RPS7, SDF4, SEC61A1, SF3A2, SHPRH, SLC16A1, SLC25A19, SNRNP27, SRSF11, SRSF7, SSR4, TARDBP, TEFM, THOC3, TIMM44, TKT, TRIM14, TUBGCP4, WDCP, WTAP, ZC3H18, ZNF24
Column: mmc2.docx-17-CHD6
Caption: The methods are further detailed in the **Supplemental Methods**  Supplemental Materials

Genes (83): ACOT9, ADD1, ALG13, ANAPC7, ATP5PO, ATP6AP1, B3GALT6, BAZ1A, CANX, CAPRIN2, CCDC14, CDC20, CFB, CHLSN, CNOT10, CNOT9, COPS2, CPSF4, CSTF1, CTNNA1, DIS3L, DVL1, EHD4, EPB41L4B, ERLIN1, ESYT2, EXOC6, GKAP1, GTF2B, ICE2, IDH2, IFI16, IFT38, IFT56, IPO4, IPO9, KEAP1, KRT79, LCA5, LRRC47, LSM11, LUC7L, MAP2K7, MORC4, MRM3, MTA3, NCAPH2, NPHP1, NSUN4, NUDT16L1, NUP107, PARP2, PLEKHH3, PPIL4, PTCD3, RAE1, RBMX2, RECQL5, RIOX2, RNF214, RRP1, SARM1, SERPINH1, SLC35E1, SLIT2, SNTB1, SPTY2D1, SSBP1, STAG2, STUB1, THOC7, TMOD3, TPM1, TPM2, TSLIG3B, USP39, VAPA, VTI1B, WDR18, XPO5, XPOT, ZBTB10, ZCCHC2
Column: mmc2.docx-18-NFIB
Caption: The methods are further detailed in the **Supplemental Methods**  Supplemental Materials

Genes (83): ADGRV1, AHDC1, APOBEC3F, ATAD5, BCKDK, CALM1, CDC7, CDK5RAP1, CHPF2, CPEB2, DCXR, DENND4C, DHX40, EIF2S3, EIF4G2, FOXRED2, GAPVD1, GPATCH2, H1-4, HAUS2, HDAC1, HEATR3, HK1, IFT88, INTS6, IRAK1, JUP, KIF22, KRT77, LEMD3, LOX, LSM14B, MAZ, MLST8, MMS19, MPP7, MRPL12, MRPL27, MRPS34, MSH6, NAP1L1, NCBP2, NDUFS1, NPEPPS, NPM1, NTPCR, NUDT21, OPA1, PAIP1, PALS1, PCMT1, PMS1, POLR1A, PPIA, PPIL3, PSD3, PSMD12, PTBP3, PURB, QPCTL, RAF1, RBBP4, RPL12, RPL21, RPL22, RPL24, RPL36, RPS23, RPSA, SACM1L, SCAF11, SCRIB, SNRPD2, SRSF2, SRSF3, SRSF5, TARBP2, TFB2M, TOE1, USP16, WDFY3, XPO7, ZNF787
Column: mmc2.docx-19-CSTF2T
Caption: The methods are further detailed in the **Supplemental Methods**  Supplemental Materials

Genes (82): AGAP1, ALDH18A1, ALDH3A2, ALKBH5, ATAD1, ATG101, C8orf33, CCDC171, CIRBP, COQ8B, CPAP, CPEB1, CPEB3, CTC1, CTSD, DNAJB11, DNAJC21, DYNC2I2, EEF1D, EIF2B2, EIF3G, ENTR1, ERAL1, EXOSC4, FAM89A, FKRP, FUCA2, GAPDH, GIT1, GOT1, GRIP1, HARS1, HAUS8, HEXIM1, HSPA4, HUWE1, INTS5, LETMD1, MAGI1, MCMBP, MRPL40, MRPS15, MRPS27, MTCH1, MTHFD2, NDUFA13, NFIA, NMNAT1, NOB1, NUP88, PATZ1, PHF10, POFUT1, POLR1E, PRDX2, PRKAA1, PSMC1, PTPRK, RAN, RANGAP1, RBBP7, RP9, RPL13A, RRP15, RRP9, SCFD1, SEC13, SFXN3, SNRPB2, SRPRA, SRPRB, STN1, STX5, TATDN2, TLN1, VPS53, WDR12, YWHAG, ZFP36L2, ZGPAT, ZNF346, ZNF609
Column: mmc2.docx-20-RPL34
Caption: The methods are further detailed in the **Supplemental Methods**  Supplemental Materials

Genes (82): AARS2, ACTR1A, ALB, APOOL, ASCC1, ASTE1, CCDC77, CCNT1, CDC23, CDC27, CDC6, CHAMP1, CIBAR1, DAB2IP, DCAF1, DISC1, DLG1, DMXL1, DNAJA2, DNTTIP2, DPP9, DUS3L, EIF2B1, EXO1, FANCI, FASTKD5, FYTTD1, GART, GAS2L3, HEATR6, IDE, IFT52, IFT54, INCENP, INTS12, INTS7, INTS9, KPNA6, LAS1L, LONP1, LTN1, MARK4, MBD3, METTL13, MYCBP, NCAPH, NDUFS2, NFIC, NOA1, NOC2L, NSF, NUFIP1, NUP42, P3H4, PAK1IP1, PELO, PELP1, PKN3, POTEF, PPM1G, PSME3, PYM1, RBM8A, RCN2, RNPS1, SBF2, SCAF1, SETD2, SMN2, SRP68, TBC1D10B, TCF20, TIAM1, TRIM3, TTC17, TUT7, UBE3C, UTP15, UTP20, VAPB, WIZ, ZKSCAN4
Column: mmc2.docx-21-SHMT2
Caption: The methods are further detailed in the **Supplemental Methods**  Supplemental Materials

Paper: PMC10635891 (part 1 of 2)
